Paper: PMC12304272
Gene lists read by software from the paper's tables and supplementary files (Rummagene). Names were converted to human gene symbols, whatever the organism studied; row order is not kept.

Column: 42003_2025_8539_MOESM3_ESM.xlsx-Figure_5-Fig_5D
Genes (7): EIF3B EIF3C EIF3F EIF3M EIF4E EIF4G1 PPP6R3
